Paper: PMC7833686
Gene lists read by software from the paper's tables and supplementary files (Rummagene). Names were converted to human gene symbols, whatever the organism studied; row order is not kept.

Column: mmc5.xlsx-d_q1en30_v1-GAGE12G
Caption: and potent gene expression program changes induced by Nsp1 (Figure 2C; Tables S3 and **S4**)  Table S4. DAVID Pathway Analysis of Nsp1 Differentially Expressed Gene Sets, Related to Figure 2Table S4.1. Functional clustering of Nsp1 versus Vector Control highly downregulated genes (q < 1e−30)Table S4.2. Functional clustering of Nsp1 versus Nsp1 Mutant highly downregulated genes (q < 1e−30)Table S4.3. Functional clustering of Nsp1 versus Vector Control highly upregulated genes (q < 1e−30)Table S4.4. Functional clustering of Nsp1 versus Nsp1 Mutant highly upregulated genes (q < 1e−30)Table S4.5 Biological processes enrichment of Nsp1 versus Vector Control highly downregulated genes (q < 1e−30)Table S4.6 Biological processes enrichment of Nsp1 versus Nsp1 Mutant highly downregulated genes (q < 1e−30)Table S4.7 Biological processes enrichment of Nsp1 versus Vector Control highly upregulated genes (q < 1e−30)Table S4.8 Biological processes enrichment of Nsp1 versus Nsp1 Mutant highly upregulated genes (q < 1e−30)Table S4.9 Gene list of Nsp1 versus Vector Control highly downregulated genes (q < 1e−30)Table S4.10 Gene list enrichment of Nsp1 versus Nsp1 Mutant highly downregulated genes (q < 1e−30)Table S4.11 Gene list enrichment of Nsp1 versus Vector Control highly upregulated genes (q < 1e−30)Table S4.12 Gene list enrichment of Nsp1 versus Nsp1 Mutant highly upregulated genes (q < 1e−30)Table S4.13 Gene list of Nsp1 versus Vector Control all downregulated genes (q < 0.01)Table S4.14 Gene list of Nsp1 versus Vector Control all upregulated genes (q < 0.01)
Genes (1231): AAMP, ABHD14B, ABHD17A, ACAT1, ACD, ACO2, ACOT13, ACTB, ACTL6A, ACTN1, ACTN4, ACTR1A, ACTR1B, ACTR2, ADH5, ADI1, ADISSP, ADRM1, AFMID, AGBL5, AGPAT1, AGTRAP, AHCY, AK2, AKAP12, AKR1A1, AKT1, ALDH18A1, ALDOA, ALG3, ALG8, ALKBH6, AMZ2, ANAPC11, ANAPC15, ANAPC5, ANKRD27, ANLN, ANP32A, ANP32E, ANTKMT, ANXA1, ANXA2, ANXA5, AP1S1, AP2M1, AP3D1, APIP, APLP2, APMAP, APRT, ARAF, ARF4, ARHGAP19, ARHGDIA, ARL16, ARL2, ARL6IP4, ARPC2, ARPC3, ARPC5, ASF1B, ASPH, ATAD2, ATF5, ATOX1, ATP13A2, ATP1A1, ATP5F1A, ATP5F1D, ATP5IF1, ATP5MC1, ATP5MC3, ATP5ME, ATP5MF, ATP5MG, ATP5MJ, ATP5MK, ATP5PD, ATP5PF, ATP6V0B, ATP6V0E2, ATP6V1C1, ATP6V1E1, ATP6V1F, AURKA, AURKAIP1, AURKB, AXL, B3GAT3, B4GALNT1, BABAM1, BACC1, BAD, BANF1, BCAP31, BCAS2, BCCIP, BEX3, BID, BIN1, BLOC1S1, BLVRA, BLVRB, BOLA2, BOLA2-SMG1P6, BOLA3, BOP1, BRCA1, BSG, BTF3, BUB1, BUB3, BUD23, BZW1, C11orf58, C11orf98, C12orf57, C1QBP, C8orf33, CACYBP, CALM1, CALM2, CALM3, CALR, CALU, CAMK2G, CANX, CAP1, CAP2, CAPNS1, CAPZB, CASP3, CBX1, CCDC124, CCDC167, CCDC47, CCDC74B, CCDC86, CCHCR1, CCNB1, CCNB2, CCZ1, CD320, CD44, CD59, CD63, CD81, CD9, CDC123, CDC16, CDC25C, CDC26, CDC45, CDCA2, CDCA3, CDCA7L, CDCA8, CDK2, CDK5, CENPF, CENPI, CENPK, CENPN, CENPU, CENPW, CENPX, CEP20, CETN2, CFAP68, CHAF1B, CHCHD1, CHCHD2, CHCHD7, CHMP4B, CHORDC1, CIAO2B, CIB1, CIP2A, CIRBP, CISD1, CKAP2L, CKLF, CKS1B, CKS2, CLIC1, CLSPN, CMAS, CMC1, CMC2, CNBP, CNN3, CNPY2, COA3, COASY, COMMD4, COMMD8, COMMD9, COPA, COPE, COPS5, COPS6, COPS7A, COPS8, COPS9, COQ3, COQ8A, COX14, COX17, COX4I1, COX5A, COX5B, COX6A1, COX6B1, COX6C, COX7C, COX8A, COXFA4, CPSF3, CPVL, CREB3, CRELD2, CRIP1, CSAG1, CSDE1, CSE1L, CSRP1, CSRP2, CSTF2, CTAG1A, CTNNB1, CTSA, CTSD, CTSL, CTSV, CTTN, CUEDC2, CUTA, CYB5B, CYBA, CYC1, CYCS, DAD1, DBF4B, DBI, DCAF13, DCTPP1, DDOST, DDRGK1, DDX1, DDX17, DDX39A, DEF8, DEK, DEMA1, DENR, DGCR6L, DGUOK, DHCR7, DHFR, DIAPH1, DLD, DLGAP5, DMAC2, DNAAF5, DNAJC8, DNLZ, DNMT1, DNPH1, DNTTIP1, DPAGT1, DPCD, DPM2, DPP3, DPY30, DPYSL3, DRAP1, DSG2, DSN1, DTNBP1, DTYMK, DUT, DYNC1I2, DYNC2I2, DYNLRB1, DYNLT1, E2F1, EBNA1BP2, EBP, ECH1, ECHDC1, ECHS1, ECI1, ECI2, EDEM2, EEF1A1, EEF1A2, EEF1AKMT1, EEF1G, EEFSEC, EFHD2, EHBP1L1, EIF1, EIF2B1, EIF2B2, EIF2B3, EIF2B4, EIF2S1, EIF3C, EIF3G, EIF3I, EIF3K, EIF4A1, EIF4EBP1, EIF4G2, EIF4H, EIF5A, EIF6, ELAC2, EMC10, EMC2, EMC3, EMC4, EMG1, EMP3, ENO1, ENSA, ENY2, EPB41L2, ERCC1, ERCC6L, ERG28, ERGIC1, ERGIC2, ERH, ERI3, ERLIN1, ESYT1, ETFA, ETFB, EWSR1, EXOC7, EXOSC1, EXOSC2, EXOSC4, EXOSC5, EXOSC7, EZR, FABP5, FAM111B, FAM234A, FANCG, FANCI, FARSA, FARSB, FASTK, FBL, FBLN1, FBXO2, FBXO43, FCF1, FDPS, FEN1, FIBP, FITM2, FKBP1A, FKBP2, FKBP3, FKBP8, FLNA, FLNC, FLOT1, FOSL1, FSCN1, FSD1, FTH1, FTL, FUCA2, FXYD5, G3BP1, GADD45GIP1, GAGE1, GAGE12F, GAGE13, GAGE2A, GANAB, GATD3, GET3, GGCT, GGH, GHITM, GINS2, GINS4, GIPC1, GLDC, GLRX3, GLRX5, GMNN, GMPPA, GNAS, GPAA1, GPAT2, GPATCH4, GPI, GPKOW, GPS1, GRN, GRPEL1, GSPT1, GSTO1, GTF3C5, GTF3C6, GTSF1, H1-10, H2AX, H2AZ1, H2AZ2, H3-3B, HACD3, HADH, HADHB, HAT1, HAUS1, HAUS5, HAUS7, HBQ1, HDAC1, HDGF, HEXB, HIGD1A, HIKESHI, HIRIP3, HJURP, HLA-A, HLA-E, HMCES, HMG20B, HMGA1, HMGB1, HMGB2, HMGB3, HMGN2, HNRNPA1, HNRNPA2B1, HNRNPAB, HNRNPC, HNRNPH2, HNRNPK, HNRNPM, HNRNPU, HSBP1, HSF1, HSP90AA1, HSP90AB1, HSP90B1, HSPA1A, HSPA2, HSPB1, HSPBP1, HSPE1, HSPH1, HTATSF1, HTRA2, HYI, HYOU1, IDH1, IDH3B, IDH3G, IDI1, IFNAR1, IFT25, IFT27, IK, IL13RA2, ILF2, ILK, INO80E, INSIG1, INTS13, IQGAP3, ISCA2, ISOC1, ITGB1BP1, ITM2C, JPT2, JTB, KATNB1, KHSRP, KIF18B, KIF20A, KIF22, KIF23, KIF4A, KIFC1, KLHDC3, KLHL29, KNSTRN, KPNA2, KRTCAP2, LAGE3, LAMB3, LAMP1, LAMTOR2, LAMTOR4, LAMTOR5, LAPTM4A, LAS1L, LDHB, LMAN2, LMAN2L, LMNB1, LMNB2, LRPAP1, LRRC59, LRRCC1, LRWD1, LSM3, LSM4, LSM7, LYAR, MACROH2A1, MAD2L1, MAD2L2, MAF1, MAGEA1, MAGEA10, MAGEA12, MAGEA3, MAGEA4, MAGED2, MAGOH, MAGOHB, MAGT1, MANBAL, MANF, MAP7D1, MAPK3, MAPRE1, MARCKSL1, MARS1, MCFD2, MCM2, MCM3, MCM5, MCM6, MCM7, MCM8, MCRIP1, MCRS1, MDH1, MDH2, MDK, MEA1, MED11, MELK, MELTF, METTL26, MFSD12, MICOS10, MICOS13, MIF, MIS18A, MKI67, MLF1, MLF2, MOB1A, MORF4L1, MORF4L2, MOSPD3, MPDU1, MPG, MPI, MPV17L2, MPZL1, MRPL11, MRPL13, MRPL15, MRPL18, MRPL2, MRPL20, MRPL22, MRPL23, MRPL24, MRPL27, MRPL28, MRPL3, MRPL37, MRPL39, MRPL40, MRPL41, MRPL42, MRPL46, MRPL47, MRPL54, MRPL58, MRPL9, MRPS10, MRPS11, MRPS12, MRPS15, MRPS18A, MRPS18C, MRPS21, MRPS22, MRPS23, MRPS24, MRPS28, MSH2, MSN, MTFR1, MTG1, MTOR, MTX1, MVB12A, MVD, MYDGF, MYL12A, MYL12B, MYL6, MYL9, MZT2A, MZT2B, NAA10, NAA20, NAA38, NAA50, NACA, NAE1, NANS, NARS1, NASP, NAXE, NBDY, NCAPD2, NCAPG, NCAPG2, NCAPH, NCAPH2, NDC80, NDUFA1, NDUFA10, NDUFA11, NDUFA12, NDUFA13, NDUFA2, NDUFA6, NDUFA7, NDUFA8, NDUFA9, NDUFAB1, NDUFAF8, NDUFB1, NDUFB10, NDUFB11, NDUFB2, NDUFB4, NDUFB5, NDUFB6, NDUFB7, NDUFB8, NDUFB9, NDUFC1, NDUFC2, NDUFS2, NDUFS5, NDUFS6, NDUFS7, NDUFS8, NECAP2, NEDD8, NEIL3, NEK2, NELFB, NEMP1, NFS1, NFU1, NHERF1, NHP2, NIPAL3, NME1, NME1-NME2, NOC2L, NOC4L, NOL7, NOLC1, NONO, NOP10, NOP53, NOSIP, NPC2, NPM1, NPM3, NRBP1, NRGN, NRIP3, NRSN2, NSDHL, NSFL1C, NSMCE4A, NT5C3B, NT5DC2, NTMT1, NUBP1, NUBP2, NUCB1, NUCLEOLIN, NUDC, NUDT1, NUDT16L1, NUDT5, NUF2, NUP107, NUP188, NUP37, NUP93, NUSAP1, NUTF2, OAT, OAZ1, OAZ2, OGDH, OIP5, ORC3, OS9, OST4, P3H1, PA2G4, PABPC4, PAIP2, PARK7, PARL, PARP1, PARP4, PBK, PCBP2, PCNA, PCNP, PDCD5, PDCL3, PDE6D, PDHA1, PDHB, PDIA3, PDIA6, PDLIM7, PDXK, PDZD11, PEBP1, PEF1, PELP1, PEMT, PEPD, PET100, PEX26, PEX3, PFDN1, PFDN2, PFDN5, PFKP, PFN1, PGK1, PGRMC1, PHB1, PHGDH, PHPT1, PIM2, PIMREG, PIN1, PITRM1, PKIG, PKMYT1, PLD3, PLEKHB2, PLEKHJ1, PLGRKT, PLK1, PLP2, PLS3, PLTP, PMM1, PMPCA, PNP, POLA1, POLD2, POLE3, POLE4, POLR2B, POLR2C, POLR2E, POLR2F, POLR2G, POLR2I, POLR2J, POLR2K, POLR2L, POMP, POP4, POP5, PPA1, PPHLN1, PPIB, PPIE, PPIH, PPP1CA, PPP1R11, PPP1R14B, PPP1R35, PPP1R7, PPP2R5D, PPP5C, PPT1, PQBP1, PRC1, PRDX1, PRDX3, PRDX4, PRELID1, PRKACA, PRKAG1, PRKAR1B, PRKCSH, PRKDC, PRMT1, PRMT2, PRMT5, PRPF19, PRPF31, PRPF6, PRPS1, PRR13, PSAP, PSAT1, PSENEN, PSMA1, PSMA2, PSMA3, PSMA4, PSMA5, PSMA6, PSMA7, PSMB1, PSMB10, PSMB2, PSMB3, PSMB5, PSMB6, PSMB7, PSMC1, PSMC2, PSMC3, PSMC4, PSMC5, PSMD1, PSMD10, PSMD14, PSMD2, PSMD3, PSMD4, PSMD7, PSMD8, PSMD9, PSME2, PSME3, PSME3IP1, PSMG4, PTMS, PTPA, PTPN11, PTPRF, PTTG1, PUF60, PWP1, PXN, PYCR1, PYURF, QSOX1, RAB11A, RAB1B, RAB5C, RAB5IF, RAB7A, RAB8A, RABAC1, RABEPK, RACK1, RAD23A, RAD51, RAD51AP1, RAMAC, RANBP1, RARS1, RARS2, RBBP7, RBM42, RBM8A, RBMX, RECQL, REEP4, RER1, REX1BD, REXO2, RFC2, RFC5, RFT1, RFX5, RHOC, RHOXF2, RHOXF2B, RMI2, RNASEH2A, RNASEH2C, RNF181, RNF5, RNH1, ROMO1, RPA1, RPA2, RPF1, RPL10, RPL10A, RPL12, RPL13, RPL18, RPL19, RPL23A, RPL24, RPL26L1, RPL29, RPL3, RPL30, RPL31, RPL34, RPL35, RPL35A, RPL36A, RPL37A, RPL4, RPL41, RPL6, RPL7L1, RPLP0, RPN2, RPP21, RPP30, RPP40, RPS15, RPS17, RPS18, RPS19, RPS20, RPS21, RPS23, RPS24, RPS25, RPS26, RPS27L, RPS28, RPS29, RPS3, RPS3A, RPS4X, RPS6, RPS7, RPS8, RPS9, RRBP1, RRM1, RRM2, RRP1, RSU1, RTCB, RUMY2, RUMY4, RUVBL1, RUVBL2, S100A10, S100A11, SAE1, SAR1A, SARNP, SARS1, SCAMP4, SCAND1, SCCPDH, SDCBP, SDHA, SDHB, SDHD, SEC24C, SELENOF, SELENOT, SEPTIN2, SERF2, SERP1, SERPINH1, SET, SF3A3, SF3B5, SH3BGRL3, SH3GL1, SHCBP1, SHMT1, SHMT2, SIGMAR1, SKA3, SKP1, SLC16A3, SLC1A5, SLC25A11, SLC25A6, SLC29A1, SLC38A10, SLC39A1, SLC39A14, SLC39A3, SLC71A2, SLC7A5, SLF2, SLIRP, SMC2, SMC4, SMPD4, SMS, SMUG1, SNAPC5, SND1, SNRNP25, SNRNP70, SNRPA1, SNRPB, SNRPC, SNRPD2, SNRPE, SNRPF, SNRPG, SNU13, SOD1, SPAG5, SPAG7, SPATS2L, SPDL1, SPDYE3, SRA1, SREBF2, SRI, SRP14, SRP68, SRP9, SRSF3, SSNA1, SSR2, SSR4, STEAP1, STEAP3, STIP1, STMN1, STOM, STT3A, STUB1, STX10, SUB1, SUMF2, SUMO1, SUMO3, SUPT16H, SWI5, SYCE1, SYMPK, SYNGR2, SZRD1, TACC3, TAF6, TAF9, TAGLN2, TAX1BP1, TBCB, TBL3, TCF19, TDP2, TDRD12, TECR, TEDC1, TFRC, TGFBI, THEM6, THOC3, TIMELESS, TIMM13, TIMM17A, TIMM21, TIMM23, TIMM50, TIMM8B, TIMMDC1, TIMP1, TIMP2, TK1, TKFC, TM9SF3, TMA7, TMBIM6, TMED2, TMED4, TMED9, TMEM106C, TMEM109, TMEM147, TMEM14A, TMEM14B, TMEM205, TMEM218, TMEM230, TMEM258, TMEM35B, TMEM50A, TMEM59, TMPO, TMSB10, TMSB4X, TNPO3, TOMM40, TOMM5, TOP2A, TPD52L2, TPGS1, TPGS2, TPI1, TPM1, TPM3, TPM4, TPMT, TPP1, TPRKB, TPTE, TPX2, TRA2B, TRAM2, TRAP1, TRAPPC1, TRAPPC5, TRIM28, TRIP13, TRIR, TRMT2B, TSN, TSPAN3, TSPAN4, TSPO, TSR2, TTC1, TTF2, TTLL12, TTYH3, TUBA1A, TUBA1B, TUBB2A, TUBB2B, TUBB4B, TUBB6, TUBG1, TXN, TXNDC12, U2AF1L4, UBA1, UBA52, UBAP2L, UBB, UBE2G2, UBE2L3, UBE2M, UBE2N, UBE2V1, UBL5, UBQLN1, UCHL1, UFD1, UHRF1, UNC45A, UNK, UQCC3, UQCR10, UQCR11, UQCRH, UQCRQ, URM1, UROD, USP14, USP5, UTP11, UTP14A, UTP4, VAC14, VBP1, VDAC3, VIM, VKORC1, VPS29, VPS33A, VRK1, VTA1, WARS1, WASF2, WBP2, WDR18, WDR54, WDR77, WDR83OS, WRAP53, XAB2, XAGE1A, XAGE1B, XRCC1, XRCC3, XRCC4, XRCC5, XRCC6, XTBD1, YBX1, YBX3, YIF1A, YIF1B, YIPF2, YWHAQ, ZCCHC17, ZCRB1, ZFTRAF1, ZMAT2, ZMAT5, ZNHIT1, ZNRD2, ZWINT

Column: mmc5.xlsx-d_q1en30_v3-GAGE12G
Genes (1075): AAMP, ABHD14B, ABHD17A, ACAT1, ACD, ACO2, ACOT13, ACTB, ACTL6A, ACTN1, ACTN4, ACTR2, ADH5, ADI1, ADK, ADRM1, AGBL5, AGPAT1, AGTRAP, AHCY, AIDA, AK2, AKAP12, ALDOA, ALG3, ALG8, ALKBH6, AMZ2, ANAPC11, ANAPC15, ANAPC5, ANKRD27, ANLN, ANP32A, ANP32E, ANTXR1, ANXA1, ANXA2, ANXA5, AP1S1, AP2M1, AP2S1, APIP, APMAP, ARAF, ARF4, ARHGAP19, ARHGDIA, ARL16, ARL2, ARL6IP4, ARL6IP6, ARPC2, ARPC3, ARPC5, ASF1B, ASPH, ATAD2, ATOX1, ATP1A1, ATP5F1A, ATP5F1D, ATP5IF1, ATP5MC1, ATP5MC3, ATP5ME, ATP5MF, ATP5MG, ATP5MJ, ATP5MK, ATP5PD, ATP5PF, ATP6V0B, ATP6V0E2, ATP6V1C1, ATP6V1E1, ATP6V1F, AURKAIP1, AURKB, AXL, B4GALNT1, BABAM1, BACC1, BAD, BANF1, BCAP31, BCAS2, BCCIP, BEX3, BID, BIN1, BLOC1S1, BOLA2, BOLA2-SMG1P6, BOLA3, BRCA1, BRCC3, BSG, BTF3, BUB1, BUB3, BUD23, C11orf58, C11orf98, C12orf57, C1QBP, CACYBP, CALM1, CALM2, CALM3, CALR, CALU, CAP1, CAPNS1, CAPZB, CASP3, CBX1, CCDC124, CCDC167, CCDC74A, CCHCR1, CCNB1, CCNB2, CD164, CD320, CD44, CD59, CD63, CD81, CD9, CDC123, CDC16, CDC26, CDC45, CDCA2, CDCA3, CDCA8, CDK2, CENPE, CENPF, CENPI, CENPK, CENPN, CENPU, CENPX, CEP20, CEP55, CETN2, CFAP68, CHAF1B, CHCHD2, CHCHD7, CHORDC1, CIAO2B, CIP2A, CIRBP, CISD1, CKAP2L, CKLF, CKS1B, CKS2, CLIC1, CLSPN, CMAS, CMC1, CMC2, CNBP, CNIH4, CNN3, CNPY2, CNPY3, COA3, COASY, COMMD4, COMMD9, COPA, COPE, COPS5, COPS6, COPS7A, COPS8, COPS9, COQ3, COQ8A, COX17, COX4I1, COX5A, COX5B, COX6A1, COX6B1, COX6C, COX7C, COX8A, COXFA4, CPSF3, CPVL, CREB3, CRIP1, CRYZ, CSAG1, CSDE1, CSE1L, CST3, CTAG1A, CTAG1B, CTNNB1, CTSD, CTSL, CTSV, CUEDC2, CUTA, CYB5B, CYB5R3, CYBA, CYC1, CYCS, CZIB, DAD1, DBF4B, DBI, DCAF13, DCTN3, DCTPP1, DDOST, DDRGK1, DDX1, DDX17, DDX39A, DEK, DEMA1, DENR, DGCR6L, DGUOK, DHFR, DIAPH1, DLD, DLGAP5, DNAAF5, DNAJC8, DNLZ, DNPH1, DNTTIP1, DPAGT1, DPCD, DPM2, DPP3, DPY30, DPYSL3, DRAP1, DSN1, DTYMK, DYNC1I2, DYNC2I2, DYNLRB1, DYNLT1, DZIP1, E2F1, EBNA1BP2, EBP, ECHDC1, ECHS1, ECI1, EDEM2, EEF1A1, EEF1A2, EEF1G, EEFSEC, EHBP1L1, EIF1, EIF2B1, EIF2B2, EIF2B4, EIF2S1, EIF3G, EIF3I, EIF3K, EIF4A1, EIF4EBP1, EIF4G2, EIF4H, EIF5A, EIF6, ELAC2, EMC2, EMC3, EMC4, EME1, EMG1, EMP3, ENO1, ENSA, ENY2, EPB41L2, EPHX1, ERCC1, ERG28, ERGIC2, ERH, ERI3, ESYT1, ETFA, ETFB, EWSR1, EXOSC1, EXOSC2, EXOSC4, EXOSC5, EXOSC7, FABP5, FAM111B, FANCG, FANCI, FANCL, FARSA, FARSB, FBL, FCF1, FDPS, FEN1, FIBP, FITM2, FKBP1A, FKBP2, FKBP3, FKBP8, FLNA, FMC1-LUC7L2, FOSL1, FSCN1, FTH1, FTL, FUCA2, FXYD5, G6PD, GADD45GIP1, GAGE1, GAGE12F, GAGE13, GAGE2A, GANAB, GET3, GGCT, GGH, GHITM, GINS2, GIPC1, GLA, GLOD4, GLRX3, GLRX5, GMNN, GMPPA, GNAS, GPAA1, GPAT2, GPI, GPKOW, GPS1, GRN, GSTO1, GTF3C5, GTSE1, GTSF1, H1-10, H2AX, H2AZ1, H2AZ2, H3-3B, HACD3, HADH, HADHB, HAT1, HAUS1, HAUS7, HEXB, HIGD1A, HIKESHI, HJURP, HLA-A, HLTF, HMCES, HMG20B, HMGA1, HMGB1, HMGB2, HMGB3, HMGN2, HNRNPA1, HNRNPA2B1, HNRNPAB, HNRNPC, HNRNPM, HNRNPU, HSBP1, HSF1, HSP90AA1, HSP90AB1, HSP90B1, HSPA1A, HSPB1, HSPBP1, HSPE1, HSPH1, HTRA2, HYOU1, IDH3G, IFNAR1, IFT25, IFT27, IK, IL13RA2, ILF2, ILK, INO80E, INTS13, IQGAP3, ISCA2, ISOC1, ITGA6, ITGB1BP1, ITM2C, ITPR3, JPT2, JTB, KHSRP, KIF14, KIF18B, KIF22, KIF23, KIF4A, KIFC1, KLHDC3, KPNA2, KRTCAP2, LAGE3, LAMB3, LAMP1, LAMTOR2, LAMTOR4, LAPTM4A, LAS1L, LDHB, LMAN2, LMNB1, LMNB2, LRPAP1, LRRC59, LRWD1, LSM3, LSM4, LSM7, LYAR, MACROH2A1, MAD2L1, MAF1, MAGEA1, MAGEA10, MAGEA12, MAGEA3, MAGEA4, MAGED2, MAGOH, MAGOHB, MAGT1, MANBAL, MANF, MAP7D1, MAPRE1, MARCKSL1, MARS1, MCFD2, MCM2, MCM3, MCM5, MCM6, MCM7, MCM8, MCRIP1, MCRS1, MDH1, MDH2, MDK, MEA1, MED11, MELK, METTL26, MFSD12, MICOS10, MICOS13, MIF, MIS18A, MKI67, MLF1, MOB1A, MORF4L1, MORF4L2, MPDU1, MPG, MPV17L2, MPZL1, MRPL11, MRPL13, MRPL15, MRPL18, MRPL2, MRPL20, MRPL22, MRPL23, MRPL24, MRPL27, MRPL28, MRPL3, MRPL37, MRPL39, MRPL40, MRPL42, MRPL46, MRPL47, MRPL58, MRPL9, MRPS10, MRPS15, MRPS18A, MRPS18C, MRPS21, MRPS22, MRPS23, MRPS24, MRPS28, MSH2, MSN, MTFR1, MTOR, MTX1, MVB12A, MYDGF, MYH9, MYL12A, MYL12B, MYL6, MZT2A, MZT2B, NAA10, NAA38, NACA, NAE1, NANS, NARS1, NASP, NBDY, NCAPG, NCAPG2, NCAPH, NCAPH2, NDC80, NDUFA1, NDUFA10, NDUFA11, NDUFA12, NDUFA13, NDUFA2, NDUFA5, NDUFA6, NDUFA7, NDUFA8, NDUFA9, NDUFAB1, NDUFAF8, NDUFB1, NDUFB10, NDUFB11, NDUFB2, NDUFB4, NDUFB6, NDUFB7, NDUFB8, NDUFC1, NDUFC2, NDUFS2, NDUFS5, NDUFS6, NDUFS7, NDUFS8, NECAP2, NEDD8, NEIL3, NEK2, NELFB, NEMP1, NFU1, NHERF1, NHP2, NME1, NME1-NME2, NOC2L, NOC4L, NOL7, NOLC1, NONO, NOP10, NOP53, NOSIP, NPC2, NPM1, NPM3, NRBP1, NRGN, NSDHL, NSFL1C, NSMCE4A, NT5C3B, NT5DC2, NUBP1, NUBP2, NUCB1, NUCLEOLIN, NUDC, NUDT1, NUDT22, NUDT5, NUF2, NUP107, NUP188, NUP37, NUP93, NUTF2, OAT, OAZ1, OGDH, OIP5, ORC3, ORMDL2, OS9, OST4, P3H1, PA2G4, PABPC4, PAIP2, PARK7, PARL, PARP4, PBK, PCCB, PCNA, PCNP, PDCD5, PDCL3, PDE6D, PDHA1, PDHB, PDIA3, PDIA6, PDLIM7, PDXK, PDZD11, PEBP1, PEF1, PEMT, PEPD, PET100, PEX3, PFDN2, PFDN4, PFDN5, PFKP, PFN1, PGK1, PGP, PGRMC1, PHB1, PHGDH, PHPT1, PIM2, PIN1, PITRM1, PKMYT1, PLEKHB2, PLEKHJ1, PLGRKT, PLK1, PLP2, PLS3, PLTP, POLA1, POLD2, POLE3, POLE4, POLR2C, POLR2E, POLR2F, POLR2G, POLR2I, POLR2J, POLR2K, POLR2L, POMP, POP4, PPA1, PPHLN1, PPIB, PPIE, PPIH, PPP1CA, PPP1R11, PPP1R35, PPP1R7, PPP2R5D, PPP5C, PPT1, PQBP1, PRC1, PRDX1, PRDX3, PRDX4, PRELID1, PRKACA, PRKAG1, PRKAR1B, PRKCSH, PRKDC, PRMT1, PRMT5, PRPF19, PRPF31, PRPF6, PRPS1, PRR13, PSAP, PSAT1, PSENEN, PSMA1, PSMA2, PSMA3, PSMA4, PSMA5, PSMA6, PSMA7, PSMB1, PSMB2, PSMB3, PSMB5, PSMB6, PSMB7, PSMC1, PSMC2, PSMC3, PSMC4, PSMC5, PSMD1, PSMD10, PSMD14, PSMD2, PSMD3, PSMD4, PSMD7, PSMD8, PSMD9, PSME2, PSME3, PSME3IP1, PSMG4, PSRC1, PTPN11, PTPRF, PTTG1, PUF60, PWP1, PXN, PYCR1, QSOX1, RAB1B, RAB5C, RAB5IF, RAB7A, RAB8A, RABEPK, RACK1, RAD23A, RAD51AP1, RAMAC, RANBP1, RARS1, RARS2, RBBP7, RBM3, RBM42, RBM8A, RER1, REX1BD, REXO2, RFC2, RFC4, RFC5, RFT1, RHOC, RHOXF2, RHOXF2B, RIDA, RNASEH2A, RNASEH2C, RNF181, RNH1, ROMO1, RPA2, RPF1, RPL10, RPL12, RPL13, RPL18, RPL19, RPL23A, RPL24, RPL26L1, RPL29, RPL3, RPL30, RPL31, RPL34, RPL35, RPL35A, RPL36A, RPL37A, RPL39L, RPL4, RPL41, RPL6, RPLP0, RPN2, RPP21, RPP30, RPP40, RPS15, RPS17, RPS18, RPS19, RPS20, RPS21, RPS23, RPS24, RPS25, RPS26, RPS27L, RPS28, RPS29, RPS3, RPS3A, RPS4X, RPS6, RPS7, RPS8, RPS9, RRBP1, RRM1, RRM2, RSU1, RUMY2, RUMY4, RUVBL1, RUVBL2, S100A10, S100A11, SAE1, SARNP, SCAMP4, SCAND1, SDCBP, SDHA, SDHB, SDHD, SELENOF, SEPTIN2, SERF2, SERPINH1, SF3A3, SF3B5, SGO1, SHCBP1, SHMT1, SIGMAR1, SIVA1, SKA3, SKP1, SKP2, SLC1A5, SLC25A11, SLC25A6, SLC35A3, SLC38A10, SLC39A1, SLC39A14, SLC39A3, SLC71A2, SLF2, SLIRP, SMC2, SMC4, SMPD4, SMS, SMUG1, SND1, SNRNP25, SNRPB, SNRPC, SNRPD2, SNRPE, SNRPF, SNRPG, SNU13, SORD, SPAG5, SPAG7, SPDL1, SPDYE3, SPTSSA, SRA1, SREBF2, SRI, SRP14, SRP68, SRP9, SSNA1, SSR2, SSR4, STEAP1, STIP1, STMN1, STOM, STT3A, STUB1, STX10, SUB1, SUMO1, SUMO3, SUPT16H, SWI5, SYCE1, SYNGR2, TACC3, TAF6, TAF9, TAF9B, TAGLN2, TAX1BP1, TBCB, TCF19, TDRD12, TECR, TEDC1, TFRC, TGFBI, THEM6, THOC3, TIMELESS, TIMM13, TIMM17A, TIMM23, TIMM50, TIMM8B, TIMMDC1, TIMP1, TIMP2, TK1, TKFC, TM7SF3, TM9SF3, TMA7, TMBIM6, TMED2, TMED4, TMED9, TMEM106C, TMEM109, TMEM147, TMEM14A, TMEM14B, TMEM160, TMEM218, TMEM230, TMEM35B, TMEM50A, TMEM59, TMEM9, TMSB10, TMSB4X, TNPO3, TOMM40, TOMM5, TOP2A, TPD52L2, TPI1, TPM1, TPM3, TPM4, TPMT, TPRKB, TPX2, TRA2B, TRAP1, TRAPPC5, TRIM28, TRIP13, TRMT2B, TSN, TSPAN4, TSPO, TTC1, TTF2, TUBA1B, TUBB2A, TUBB2B, TUBB4B, TUBG1, TXN, TXNDC12, U2AF1L4, UBA1, UBA52, UBAP2L, UBB, UBE2G2, UBE2L3, UBE2N, UBE2V1, UBL5, UCHL1, UFD1, UGGT1, UHRF1, UNK, UQCR10, UQCR11, UQCRH, UQCRQ, UROD, USP14, USP5, UTP11, UTP4, VAC14, VDAC3, VIM, VKORC1, VPS29, VPS33A, VRK1, VTA1, WARS1, WASF2, WBP2, WDR18, WDR54, WDR83OS, WLS, WRAP53, XAB2, XAGE1A, XAGE1B, XRCC1, XRCC3, XRCC4, XRCC5, XRCC6, XTBD1, YBX1, YBX3, YIF1A, YIF1B, YWHAQ, ZCCHC17, ZCRB1, ZFTRAF1, ZMAT2, ZMAT5, ZNHIT1, ZWINT

Column: mmc5.xlsx-e_q1en30_v1-CEBPD
Genes (456): AAR2, ABCC1, ABL1, ACHE, AFF4, ALG2, AMBRA1, AMIGO1, AMIGO2, AMMECR1L, AMOTL2, ANKRD33B, AP5B1, ARG2, ARID1A, ARID2, ARID3B, ARID5B, ARRDC2, ARRDC4, ASPNAT, ATL2, ATOSB, AVPI1, B4GALT5, BAIAP2L1, BCL10, BCL3, BDNF, BMP2, BNC1, BNIP1, BOD1, BOD1L1, BORCS6, BRD2, BRPF1, BRPF3, BTBD7, BUD13, C8orf76, CABLES1, CASP9, CCDC107, CCN2, CCNJ, CCNL1, CCNT1, CDC14A, CDC42EP3, CDC42SE1, CDIPT, CDKN1A, CDKN1B, CDKN2B, CEBPA, CEBPB, CHAC1, CHIC2, CHMP1B, CITED2, CLK4, CLVS2, CMTM8, CMTR2, CNOT4, COPS2, COX19, CPEB3, CREBRF, CREBZF, CRK, CSNK2A2, CSRNP1, DACT1, DCAF5, DDIT3, DDIT4, DDX24, DDX42, DDX5, DENND5B, DHX36, DLG4, DMRTA1, DNAJC5, DUSP16, DUSP2, DUSP3, DUSP5, DUSP6, DYRK1A, EAF1, EFNA4, EID2, EIF1B, ELK1, ELOA, ENC1, EOMES, EPC1, EPHB4, EPOP, ERBIN, ERRFI1, EVC2, EXOC8, EYA3, F2RL1, FAM193A, FAM43A, FAM53C, FBXO11, FBXO42, FEM1C, FGFR1OP2, FHIP2A, FOXG1, FOXK1, FOXO1, FOXO3, FRAT2, FRS2, FSTL3, FZD6, GADD45B, GATA6, GCH1, GDF11, GDF15, GINS3, GLIS2, GLIS3, GMEB2, GNA13, GOLGA5, GRSF1, GSPT2, GTF2H4, H1-0, H2AC6, H2BC5, H2BC8, H3C10, HAPSTR1, HBEGF, HCN2, HDAC9, HDIP1, HECA, HES1, HES7, HEY1, HEYL, HIC2, HIVEP2, HMGXB3, HMGXB4, HNRNPDL, HOXA1, HOXC8, HOXD13, HOXD9, HPS6, IBTK, ID1, ID3, IER2, IER3, IER5, IER5L, INA, INTS5, IRS1, ITPKC, ITPRID2, ITPRIP, JAG1, JMJD1C, JMY, JUNB, JUND, KANSL1, KAT6A, KIAA0232, KIF13A, KIF21A, KIF3B, KLF10, KLF2, KLF3, KLF4, KMT2C, KMT2E, KMT5B, KRT18, LATS2, LIF, LIMA1, LMTK2, LPIN2, LRFN1, LRRC42, LRRC57, LRRC8E, LSM12, LSM14A, LYN, MAP1LC3B, MAP2K4, MAP3K4, MARK4, MARS2, MB21D2, MCL1, MED9, MEF2D, MEIS2, MICAL3, MIDN, MRPL10, MRPL44, MSANTD4, MSL1, MSL2, MT-ND1, MTERF4, MTFMT, MTMR3, MTPAP, MYNN, NCKAP5L, NCOA3, NCOA6, NFIL3, NFYB, NIPBL, NOA1, NOCT, NR3C1, NR4A1, NR4A3, NRARP, NRIP1, NSMCE3, NUDT19, NUDT4, NXN, OGFR, OTUD1, OXSM, PARP12, PCGF2, PDE4D, PDGFA, PDGFB, PDP1, PER1, PHACTR4, PHAF1, PHLDB3, PLAG1, PLEKHM2, PLPP3, PNRC1, PPM1D, PPP1R15B, PPP1R18, PPP1R9B, PPP2R2A, PPP2R2D, PPP2R5C, PPP3R1, PPP6C, PRAME, PRICKLE1, PRP4K, PTHLH, PVR, PXDC1, RAB12, RAD54L2, RASAL2, RBAK, RBM15B, REL, RESF1, RFX7, RGS16, RHOB, RHOT1, RIC1, RICTOR, RIOX2, RIPK4, RLF, RNF103, RNF139, RNF168, RNF227, RNF24, RP9, RPP38, RPRM, RREB1, RSRC2, SACK1G, SAMD8, SCAF4, SEC14L1, SEC24B, SERTAD2, SERTAD3, SETD1B, SETD2, SETD5, SETDB1, SFSWAP, SH3BP4, SHLD3, SKIL, SLC17A5, SLC17A7, SLC25A3, SLC25A33, SMAD7, SMIM3, SMNDC1, SNIP1, SNRK, SNX33, SOCS2, SOCS3, SOCS5, SOWAHC, SOX18, SOX2, SOX4, SPATA2, SPINDOC, SPPL3, SPRED1, SPRY1, SPRY2, SQSTM1, SRC, SRFBP1, SRRM3, SRXN1, STK38, STX11, SUSD6, TADA2B, TAF7, TBC1D12, TBC1D20, TCF24, TENT4B, TENT5A, TENT5B, TFAP2A, TGS1, TIAL1, TIPARP, TLK2, TM4SF1, TMEM51, TNFRSF1A, TNFRSF21, TNKS2, TPPP, TPRN, TRAF4, TRIB1, TRIM11, TSC22D2, TUFT1, TXLNG, UBA2, UBE2F, UBE2O, UBIAD1, UBN1, UBTD1, URB2, USP35, USP43, VPS37B, WDR45B, WDR82, XBP1, YOD1, YTHDF1, ZBED8L, ZBTB10, ZBTB24, ZBTB34, ZBTB43, ZBTB5, ZBTB6, ZC3H12C, ZC3HAV1, ZCCHC2, ZFAND5, ZFP30, ZFP36, ZFP37, ZFP82, ZFTA, ZFX, ZNF12, ZNF121, ZNF14, ZNF211, ZNF217, ZNF222, ZNF224, ZNF225, ZNF227, ZNF230, ZNF256, ZNF266, ZNF274, ZNF277, ZNF280B, ZNF281, ZNF284, ZNF304, ZNF317, ZNF322, ZNF341, ZNF383, ZNF436, ZNF549, ZNF557, ZNF561, ZNF562, ZNF570, ZNF579, ZNF587B, ZNF592, ZNF597, ZNF608, ZNF629, ZNF74, ZNF746, ZNF764, ZNF772, ZNF783, ZNF799, ZNF844, ZNF92, ZNFX1, ZSWIM4, ZSWIM6, ZXDB

Column: mmc5.xlsx-e_q1en30_v3-NCKAP5L
Genes (420): AAR2, ABCC1, ABL1, ABTB2, ACVR1, ADAP2, AFF4, ALG2, AMBRA1, AMIGO1, AMIGO2, AMMECR1L, ANKRD33B, AP5B1, ARHGAP23, ARID1A, ARID2, ARID3B, ARID5B, ARL14, ARRDC2, ASPNAT, ATMIN, ATOSB, AVPI1, B4GALT5, BAIAP2L1, BCL10, BCL3, BDNF, BMP2, BOD1, BRAF, BRD2, BRPF1, BRPF3, BTBD7, BUD13, C6orf120, C8orf76, CABLES1, CASP9, CCNJ, CDC14A, CDC37L1, CDC42EP3, CDC42SE1, CDIPT, CDKN1A, CDKN1B, CDKN2B, CEBPA, CEBPB, CEBPD, CHAC1, CHIC1, CHMP1B, CITED2, CLK1, CLVS2, CMTM8, CMTR2, CNNM2, CNOT4, CNOT6L, COPS2, COX19, CPEB3, CREBRF, CREBZF, CRK, CSNK2A2, DACT1, DDX24, DDX5, DENND5B, DHX36, DMRTA1, DNAJC5, DUSP16, DUSP3, DUSP6, DYRK1A, EAF1, EID2, EIF1B, EIF2AK4, ELK1, ELOA, ENC1, EOMES, EPOP, ERBIN, ERRFI1, EVC2, EXOC8, EYA3, F2RL1, FAM193A, FAM43A, FAM53C, FBXO11, FBXO42, FEM1C, FOXE1, FOXK1, FOXK2, FOXO3, FRAT2, FZD6, GATA6, GATAD2B, GCH1, GDF15, GFOD1, GINS3, GLIS2, GLIS3, GMEB2, GNA12, GNA13, GOLGA5, GRSF1, GSPT2, GTF2H4, GTF3C4, H1-0, H2AC6, H2BC11, H2BC12, H2BC5, H2BC8, H3C10, HAPSTR1, HCN2, HDIP1, HECA, HES1, HES7, HIVEP2, HMGXB3, HNRNPDL, HOXA1, HOXC8, HS3ST3B1, IBTK, ID1, ID3, IER2, IER3, IER5, IER5L, INA, INTS5, IPMK, IRGQ, IRS1, ITPKC, ITPRID2, ITPRIP, JAG1, JMJD1C, JMY, JUND, KANSL1, KAT6A, KBTBD6, KDM6A, KIAA1549, KIF13A, KIF3B, KLF10, KLF3, KLF4, KLHL15, KMT2C, KMT2E, KMT5B, KRT18, LIMA1, LMTK2, LPIN2, LRFN1, LRFN3, LRIF1, LRRC42, LSM14A, LTAP1, LYN, MAP2K4, MAP3K2, MARK4, MARS2, MB21D2, MCL1, MED9, MEF2D, MICAL3, MIDN, MRPL10, MRPL44, MSANTD4, MSL1, MT-ND1, MTERF4, MTFMT, MTPAP, MYNN, NCK1, NCOA3, NCOA6, NFIL3, NOA1, NOCT, NRARP, NSMCE3, NUDT19, NUDT4, NXN, OGFR, OTUD1, OXSM, PCGF2, PDE4B, PDE4D, PDP1, PER1, PHACTR4, PHAF1, PHETA1, PHLDB3, PLEKHF2, PLEKHM2, PLPP3, PNRC1, PPM1D, PPP1R15B, PPP1R18, PPP1R9B, PPP2R5C, PPP3R1, PPP6C, PRAME, PRICKLE1, PRP4K, PTPN14, PVR, PXDC1, RAB11FIP1, RAB12, RAB39B, RAD54L2, RASAL2, RBAK, RBM15B, REL, RERE, RESF1, RFX7, RIC1, RICTOR, RIMS4, RIOX2, RIPK4, RLF, RMP64, RNF103, RNF11, RNF139, RNF149, RNF168, RNF169, RNF227, RNF24, RNF38, RPP38, RREB1, RUNX2, SACK1G, SAMD8, SCAF4, SCAF8, SEC14L1, SEC24B, SERTAD2, SERTAD3, SESN2, SETD1B, SETD2, SETD5, SETDB1, SFSWAP, SH3BP4, SHLD3, SLC17A5, SLC25A3, SLC25A4, SMAD7, SMIM13, SMIM15, SMIM3, SMNDC1, SNIP1, SNRK, SOCS2, SOCS3, SOCS5, SOWAHC, SOX18, SOX2, SOX4, SPATA2, SPEN, SPINDOC, SPPL3, SPRED1, SPRED2, SPRY1, SPRY2, SQSTM1, SRC, SRFBP1, SRXN1, STK38, STX11, TADA2B, TAF7, TBC1D12, TBC1D20, TCF24, TENT4B, TENT5A, TENT5B, TFAP2A, TIAL1, TICAM1, TLK1, TMED7-TICAM2, TNFRSF1A, TNFRSF21, TNKS2, TPPP, TRAF4, TRIB1, TRIM11, TSC22D2, TSSK6, TXLNG, UBA2, UBE2F, UBE2O, UBE2W, UBIAD1, UBN1, UBN2, UBTD1, URB2, USP38, VPS37B, WDR45B, WDR82, XBP1, YTHDF1, ZBED8L, ZBTB10, ZBTB18, ZBTB34, ZBTB39, ZBTB40, ZBTB43, ZBTB6, ZC3HAV1, ZCCHC2, ZDBF2, ZFAND5, ZFP36, ZFP37, ZFTA, ZFX, ZKSCAN8, ZMAT3, ZNF12, ZNF121, ZNF14, ZNF217, ZNF224, ZNF225, ZNF227, ZNF230, ZNF256, ZNF266, ZNF277, ZNF281, ZNF304, ZNF316, ZNF317, ZNF341, ZNF426, ZNF436, ZNF549, ZNF557, ZNF561, ZNF562, ZNF567, ZNF570, ZNF579, ZNF592, ZNF597, ZNF629, ZNF74, ZNF746, ZNF764, ZNF783, ZNF799, ZNF844, ZNFX1, ZSWIM4, ZSWIM6, ZXDA, ZXDB
